Paper: PMC13649748
Source: Rummagene, which extracts columns of genes from supplementary tables. Genes are given as human symbols even where the study used another organism, and not in the table's order.

Column: Supplementary_file_1.docx-2-Item; Supplementary_file_1.docx-3-Item
Genes (5): API5, BIRC2, BIRC3, BIRC5, XIAP
